Paper: PMC6354350
Source: Rummagene, which extracts columns of genes from supplementary tables. Genes are given as human symbols even where the study used another organism, and not in the table's order.

Column: 13601_2019_240_MOESM1_ESM.docx-0-Gene
Caption: in patients with AD and HC we used two different microarray platforms (see Fig. **1**)  Additional file 1. Supplementary Methods, Table S1, Table S2, Table S3 and Fig S1
Genes (77): ARRB1, CAMP, CD58, CFL1, CPNE1, CRNN, DEFA4, DGKG, EXT1, FAM9C, FKBP4, FLG, FLG2, GPR180, HHIPL1, HMGB2, HRNR, HSPA4, KRTAP17-1, LCN2, LGALS1, LTF, LYZ, MAN1A1, MED1, MED13L, MFSD2B, MICU1, MNDA, MRPL43, NCF4, NCOR2, NXT1, OAF, OR2T11, PADI1, PADI2, PADI3, PADI4, PADI6, PRDX1, RAB26, RPTN, RUFY2, S100A1, S100A10, S100A11, S100A12, S100A13, S100A14, S100A16, S100A2, S100A3, S100A4, S100A5, S100A6, S100A9, S100G, S100P, S100Z, SNX11, SPRR3, SRGN, STPG4, TCHH, TCHHL1, TEN1, TGM1, TGM2, TGM3, TGM4, TGM5, TGM6, TGM7, TOX2, TRIM52, ZBTB25

Column: 13601_2019_240_MOESM1_ESM.docx-0-ENSG
Caption: in patients with AD and HC we used two different microarray platforms (see Fig. **1**)  Additional file 1. Supplementary Methods, Table S1, Table S2, Table S3 and Fig S1
Genes (75): ARRB1, CAMP, CD58, CFL1, CPNE1, CRNN, DEFA4, DGKG, EXT1, FAM9C, FKBP4, FLG, FLG2, GPR180, HHIPL1, HMGB2, HRNR, HSPA4, KRTAP17-1, LCN2, LGALS1, LTF, LYZ, MAN1A1, MED1, MED13L, MFSD2B, MICU1, MNDA, MRPL43, NCF4, NCOR2, NXT1, OAF, PADI1, PADI2, PADI3, PADI4, PADI6, PRDX1, RAB26, RPTN, RUFY2, S100A1, S100A10, S100A11, S100A12, S100A13, S100A14, S100A16, S100A2, S100A3, S100A4, S100A5, S100A6, S100A9, S100G, S100P, S100Z, SNX11, SPRR3, SRGN, STPG4, TCHH, TCHHL1, TGM1, TGM2, TGM3, TGM4, TGM5, TGM6, TGM7, TOX2, TRIM52, ZBTB25
